Paper: PMC10749205
Source: Rummagene, which extracts columns of genes from supplementary tables. Genes are given as human symbols even where the study used another organism, and not in the table's order.

Column: fnins-17-1265708.nxml--Gene
Caption: SYBR green (Bio-Rad) was used in the RT-qPCR reactions. Primer sequences appear in the (**Table 1**)  Primer sequences used in RT-qPCR reactionsIL-1βIL-6TNFαP2X4P2X7NGFBDNFGDNFNT-3GAPDH
Genes (8): NTF3, P2RX4, NGF, GAPDH, IL6, BDNF, P2RX7, GDNF
